Source: Rummagene, which extracts columns of genes from supplementary tables. Genes are given as human symbols even where the study used another organism, and not in the table's order.

Genes (28): ACSM2A ARHGAP42 ASB6 BCAR1 CACNG1 CCNF CCNT2 CDH1 DHRS3 ERCC6L2 FLG2 GH2 GRK6 HSPB2 KANK3 LONP1 NOD2 PCM1 PRSS36 RPGRIP1L SLC44A2 SLC5A2 SWI5 THAP7 TMEM94 TSEN54 TXNRD2 ZFHX4
Column: main.nxml-Table_1-Gene; main.nxml-Table_1-HGNC_ID

Paper: PMC11163169
